Paper: PMC4596914
Gene lists read by software from the paper's tables and supplementary files (Rummagene). Names were converted to human gene symbols, whatever the organism studied; row order is not kept.

Column: main.nxml--Gene
Caption: results from these experiments, and the final set of selected SNPs is shown in **Table 2**  Most Informative SNPsKIR3DL3–KIR2DL3KIR2DL1KIR2DL4KIR2DS4KIR3DL2
Genes (6): KIR2DL1 KIR2DL3 KIR2DL4 KIR2DS4 KIR3DL2 KIR3DL3
